Paper: PMC3171427
Gene lists read by software from the paper's tables and supplementary files (Rummagene). Names were converted to human gene symbols, whatever the organism studied; row order is not kept.

Column: 1687-4153-2009-484601.nxml--Target
Caption: only SISO to network prediction on the artificial data. The two regulators, R1 and R**2**  SISO output for the artificial dataG1G2G3G8G9G4G5G6G7
Genes (6): BAG6, C6orf47, CLIC1, GPANK1, MSH5, PRB3
